Paper: PMC6422384
Gene lists read by software from the paper's tables and supplementary files (Rummagene). Names were converted to human gene symbols, whatever the organism studied; row order is not kept.

Column: koni-08-04-1561106-s001.xlsx-WES_variants-gene_name; koni-08-04-1561106-s001.xlsx-WES_variants-default_gene_name
Caption: Supplemental Material
Genes (119): MTM1 ZNF285 EYS HCN1 COL6A3 RP1 KCNU1 RYR3 NAE1 MYOM3 NASP PTEN ANKRD30B OR2M2 ZDHHC9 NLRP1 KCNB2 SBF2 GABRR1 ARHGAP4 PDIA3 VPS13C SNX16 RUSF1 CHD2 EPHA6 DST GFI1 FRAS1 HRH3 PTPRQ ZMYND12 ZAN BLM PRMT9 COL27A1 OR5M10 SFTPB MUC6 EPHA8 POTEJ KRTAP9-9 EXOSC1 PIK3C2A DLGAP4 NYAP2 TM4SF20 MDH1B ZNF365 DIP2C XKRX DNAI3 NUTM2F WNT2 FBN2 GIMAP6 ANO10 MEGF8 ELAPOR2 IL12RB1 OR2L2 KAT5 IGFN1 PLAA IQGAP2 FLNA SELENOO DUOX2 RGPD3 PTPN13 NPTX1 DIRAS3 NLRP5 IL22 F8 DMKN TENM4 MROH2A IL20RA KCNJ15 SIRPB1 ZNF79 HPN SELP MMEL1 ADGRL1 ITGA10 ZNF280B AFF2 SPATA20 MYO1F NUP107 CACNA1F HLA-DQA1 LIM2 TENM1 USP17L2 THSD7B NVL PEG10 OTOP1 PABPC1 OR2T12 SRPX2 ANO1 OR2M5 KIAA1958 POTEC ALPK2 TMEM134 ST8SIA1 ADGRD1 MUC4 COL11A2 ANXA6 PZP TERT DHCR7 PI4KA

Column: koni-08-04-1561106-s001.xlsx-WES_variants-ensembl_gene_id
Caption: Supplemental Material
Genes (118): EYS GIMAP6 MROH2A ZNF365 FLNA GFI1 SFTPB RYR3 EPHA6 DHCR7 ZNF79 ST8SIA1 SRPX2 FBN2 ARHGAP4 IL22 VPS13C IGFN1 NASP TMEM134 DST PI4KA ANKRD30B PTEN MDH1B HLA-DQA1 IL20RA HPN TENM4 DIRAS3 SIRPB1 MEGF8 OR2M5 KAT5 OR2L2 ZDHHC9 MMEL1 KRTAP9-9 ANO10 NLRP1 NLRP5 COL11A2 PABPC1 SNX16 RUSF1 PTPRQ HRH3 HCN1 PRMT9 MTM1 ITGA10 ELAPOR2 MYOM3 NYAP2 RP1 ALPK2 ZMYND12 OTOP1 PLAA CACNA1F AFF2 IQGAP2 KCNU1 MUC6 KCNJ15 OR5M10 LIM2 TENM1 TM4SF20 PEG10 SELP RGPD3 COL6A3 USP17L2 OR2T12 NAE1 THSD7B KCNB2 NPTX1 NUTM2F SELENOO DMKN DUOX2 ZNF285 ADGRL1 DIP2C GABRR1 IL12RB1 KIAA1958 NVL XKRX PDIA3 SPATA20 EXOSC1 BLM ZAN PTPN13 COL27A1 POTEC SBF2 MYO1F TERT OR2M2 DNAI3 ANO1 ANXA6 EPHA8 WNT2 MUC4 CHD2 FRAS1 PZP ADGRD1 DLGAP4 POTEJ PIK3C2A NUP107 F8

Column: koni-08-04-1561106-s001.xlsx-Pre-Tx_Class_I_Neoantigens-Ensembl_Gene_ID; koni-08-04-1561106-s001.xlsx-Pre-Tx_Class_I_Neoantigens-Gene_Name
Caption: Supplemental Material
Genes (16): DLGAP4 CHD2 DNAI3 BLM MEGF8 PTEN PIK3C2A LIM2 KIAA1958 ADGRD1 KCNJ15 VPS13C PDIA3 FRAS1 NUTM2F IL12RB1

Column: koni-08-04-1561106-s001.xlsx-Post-Tx_Class_I_Neoantigens-Ensembl_Gene_ID; koni-08-04-1561106-s001.xlsx-Post-Tx_Class_I_Neoantigens-Gene_Name
Caption: Supplemental Material
Genes (17): COL6A3 LIM2 KIAA1958 DLGAP4 THSD7B PDIA3 OTOP1 IL12RB1 VPS13C PIK3C2A KCNJ15 FRAS1 MUC4 DNAI3 NUTM2F CACNA1F PTEN
